Paper: PMC6131306
Gene lists read by software from the paper's tables and supplementary files (Rummagene). Names were converted to human gene symbols, whatever the organism studied; row order is not kept.

Column: Table_2.XLSX-Supp_Table_2-Unnamed_2; Table_1.XLSX-Supp_Table_1-Unnamed_3; Table_1.XLSX-Supp_Table_1-Unnamed_4
Caption: Supplementary Table **2**  Click here for additional data file
Genes (5): HR, LIAS, MAP3K14, MTR, NR3C2

Column: Table_2.XLSX-Supp_Table_2-Unnamed_8
Caption: Supplementary Table **2**  Click here for additional data file
Genes (103): ADK, ALG10, AMFR, ARPC3, ARV1, ATAD1, ATP6V0B, ATP6V1F, BCAS2, BUB3, BUD31, CCNC, CDK5, CHAF1A, CHMP2A, CHMP2B, CHMP5, CHMP6, CHTF8, COG1, CSNK2A1, CSNK2B, CXXC1, DBI, DDX6, DECR1, DOLPP1, DPH3, EXOC5, FA2H, GET1, GET3, GLRX3, GOT1, IDH3A, IDH3B, JAZF1, LSM1, MAEA, MCM3AP, MMS19, MOCS3, MRPL13, MRPL21, MRPL40, MRPL41, MSH2, MTX2, MUC15, NOLC1, NPRL2, NPRL3, PAF1, PBRM1, PCID2, PDCD6IP, PFDN4, PGAP1, PLAA, POLR2I, PPIG, PPM1D, PSPH, RANGRF, RPL21, RPL7A, RPLP1, RPLP2, RPS12, RPS16, RPS19, SACM1L, SC5D, SGPL1, SIGMAR1, SLC11A1, SLC25A19, SLC25A32, SLC66A1, SMPD2, SNF8, SNX8, STIP1, STX16, TBCA, THOC2, TIMELESS, TMA7, TMEM115, UBL5, VMA21, VMA22, VPS11, VPS18, VPS25, VPS28, VPS35, VPS36, VPS39, VPS52, VPS54, VTA1, ZNHIT3

Column: Table_1.XLSX-Supp_Table_1-Unnamed_1
Caption: Supplementary Table **1**  Click here for additional data file
Genes (12): BUD31, FAT1, MID1, POLR2I, RIC1, RPL35A, SACM1L, SPP1, SPTLC3, VPS36, VPS51, VPS54
